Source: Rummagene, which extracts columns of genes from supplementary tables. Genes are given as human symbols even where the study used another organism, and not in the table's order.

Genes (6): ALDH5A1, FCER1A, GAPDH, SIGLEC14, TAC3, TTLL1
Column: 12864_2018_4505_MOESM1_ESM.docx-2-Symbol
Caption: The experimental scheme of this study is outlined in Fig. **1**  Supplementary figures and tables. (DOCX 639 kb)

Paper: PMC5807776
